Paper: PMC12903339 (part 1 of 2)
Source: Rummagene, which extracts columns of genes from supplementary tables. Genes are given as human symbols even where the study used another organism, and not in the table's order.

Column: 40001_2026_3900_MOESM3_ESM.csv--Gene_Symbol
Genes (2056): AAR2 AARS1 AARS2 AARSD1 AASDHPPT AASS ABCB6 ABCB7 ABCC1 ABCC10 ABCC11 ABCC12 ABCC2 ABCC3 ABCC4 ABCC5 ABCC6 ABCC8 ABCC9 ABCD1 ABCF1 ABRAXAS1 ACAD10 ACAT2 ACD ACLY ACOT7 ACP1 ACTB ACTN1 ACTR2 ACTR3 ACTR3B ACTR3C ACTR5 ACTR8 ACY1 ACYP2 ADA ADA2 ADISSP ADK ADPRH ADSS1 ADSS2 AFAP1L2 AHCY AHCYL1 AHCYL2 AHNAK AHR AHSA1 AIFM1 AIMP2 AIPL1 AK1 AKAP8 AKIRIN1 AKR1A1 AKR1B10 AKR7A3 AKT1 ALDH1A1 ALDH2 ALDH3A1 ALDOA ALPL ALYREF AMPD1 AMPD2 AMPD3 AMPH ANAPC1 ANAPC4 ANAPC7 ANGPT4 ANKLE1 ANKMY2 ANOS1 ANP32B ANP32E ANXA1 ANXA2 ANXA4 ANXA5 ANXA8L1 AP2A2 APAF1 APEH APEX1 API5 APLF APOBEC3F APPL1 APPL2 AR ARF1 ARF3 ARF4 ARF5 ARF6 ARHGAP10 ARHGAP12 ARHGAP15 ARHGAP20 ARHGAP21 ARHGAP23 ARHGAP26 ARHGAP27 ARHGAP35 ARHGAP42 ARHGAP45 ARHGAP9 ARHGDIA ARHGEF18 ARHGEF28 ARID1A ARID3A ARID3B ARID4A ARID4B ARL11 ARL14 ARL4A ARL4C ARL4D ARL5B ARMC6 ARPC2 ARPC5 ARPC5L ARPP21 ARRB1 ARRDC1 ARRDC2 ARRDC3 ARRDC4 ARRDC5 ARV1 ASF1A ASF1B ASH2L ASNS ASPG ASS1 ATAD2 ATAD2B ATAD5 ATF1 ATF2 ATF6 ATF7 ATG16L1 ATG16L2 ATM ATN1 ATP1A1 ATP2A2 ATP2B1 ATP2B3 ATP5F1A ATP5F1B ATP5PB ATP5PO ATP6V1A ATR ATRIP ATRX ATXN2L AURKA AURKB AVPR1B AZGP1 BABAM1 BACC1 BAG3 BAIAP2L1 BANP BARD1 BASP1 BAZ2A BCAP31 BCCIP BCKDK BCL11A BCL7B BDKRB2 BET1 BET1L BHLHE40 BIN2 BLM BMP2K BMP7 BNIP1 BOD1L1 BRCA1 BRCA2 BRD2 BRIP1 BRMS1 BRMS1L BRSK2 BUB3 BUD23 BZW1 C12orf43 C19orf53 C1D C1QBP C1orf174 C1orf35 C9orf78 CABP1 CABP2 CABP4 CACNA1B CACYBP CALD1 CALM1 CALM2 CALM3 CALML3 CALML4 CALML5 CALML6 CAMK1 CAMK1D CAMK1G CAMK2A CAMK2G CAMKV CAND1 CAPRIN1 CARM1 CARS1 CASK CASP7 CBFB CBX1 CBX3 CBX5 CCAR2 CCDC137 CCDC32 CCDC43 CCDC9 CCM2 CCNA2 CCNB1 CCNC CCNE1 CCNE2 CCNL1 CCNL2 CCNQ CCNT1 CCNT2 CCT2 CCT3 CCT4 CCT5 CCT6A CCT7 CCT8 CD7 CDC16 CDC20 CDC20B CDC23 CDC25A CDC25B CDC27 CDC37 CDC45 CDC73 CDCA8 CDK1 CDK10 CDK11A CDK11B CDK12 CDK13 CDK14 CDK15 CDK16 CDK17 CDK18 CDK19 CDK2 CDK20 CDK5 CDK8 CDK9 CDKL2 CDKN1A CDKN2B CEBPA CEBPB CENPF CENPO CEP131 CEP164 CEP85 CERK CERS1 CFAP58 CFL1 CFTR CGGBP1 CHAF1B CHAMP1 CHD5 CHD7 CHD8 CHEK1 CHEK2 CHFR CHMP2B CHMP4A CHMP4B CHMP4C CHMP7 CHN1 CHN2 CHTF18 CHTF8 CIRBP CKAP4 CKB CLASRP CLIC1 CLIC3 CLK3 CLPB CLSPN CMPK1 CMTR1 CNOT12 CNOT2 CNOT4 CNPPD1 CNST COCH COG3 COP1 COQ8B CORO1B COTL1 CPNE2 CPNE3 CPPED1 CPSF4 CPSF6 CREB5 CREBBP CRK CRYBB1 CRYGS CRYM CSE1L CSNK1A1 CSNK1A1L CSNK1D CSNK1E CSNK1G1 CSNK1G2 CSNK1G3 CSNK2A1 CSNK2A2 CSNK2B CSRP1 CSTF2 CSTF2T CSTF3 CTAG1A CTAG1B CTAG2 CTBP1 CTC1 CTCF CTCFL CTDP1 CTNNA1 CTNNB1 CTSC CTTN CYFIP1 CYLC2 CYP2E1 DAP3 DARS1 DARS2 DAW1 DAXX DBF4B DBN1 DBNDD1 DBNL DCK DCLRE1A DCLRE1B DCLRE1C DCTN2 DCX DDB1 DDX1 DDX17 DDX19B DDX21 DDX23 DDX24 DDX39A DDX39B DDX3X DDX3Y DDX46 DDX5 DDX50 DEK DHDDS DHFR DHFR2 DHX15 DHX16 DHX32 DHX33 DHX34 DHX35 DHX36 DHX37 DHX38 DHX40 DHX8 DHX9 DIP2C DKC1 DLAT DLG2 DLG4 DLST DMAP1 DMC1 DMD DMPK DNA2 DNAJA1 DNAJA2 DNAJA4 DNAJB1 DNAJB11 DNAJC11 DNAJC3 DNAJC6 DNAJC8 DNAJC9 DNMT1 DNMT3A DNMT3B DNPH1 DNTT DOC2B DOCK2 DOK2 DOLPP1 DOT1L DPP3 DPY30 DPYSL3 DQX1 DRC4 DSCC1 DSG2 DST DTYMK DUSP10 DUSP11 DUSP22 DUT DYDC1 DYDC2 E2F1 E2F2 E2F3 E2F4 E2F5 E2F6 ECT2 EDC3 EDF1 EDN2 EEF1D EEFSEC EFCAB3 EFCAB7 EFCAB9 EFTUD2 EGR1 EHMT1 EID3 EIF2AK4 EIF2B3 EIF3G EIF3J EIF4A1 EIF4A2 EIF4A3 EIF4B EIF4H EIF5 EIF5A EIF5A2 EIF5B ELAVL1 ELOVL1 ELOVL2 ELOVL3 ELOVL4 ELOVL5 ELOVL6 ELOVL7 ELP1 EMD EME1 ENAH ENO2 ENSA EP300 EPAS1 EPB41L1 EPHA4 EPHA6 EPHX2 EPS8L1 ERCC1 ERCC2 ERCC3 ERCC4 ERCC5 ERH ERMP1 ESR1 ESR2 ESRRA ETAA1 ETFA ETHE1 ETS1 ETS2 ETV1 ETV4 EVL EWSR1 EXO1 EXOSC6 EZH1 EZH2 FAAP100 FAAP24 FABP2 FAM131B FAM50A FANCA FANCB FANCC FANCD2 FANCE FANCF FANCG FANCI FANCL FANCM FARSA FBH1 FBL FBP1 FBXO21 FBXO22 FEN1 FERMT3 FES FGFR3 FGFR4 FH FHL1 FKBP3 FKBP5 FKBP6 FKBP8 FLCN FLI1 FOS FOSB FOSL1 FOSL2 FOXD2 FOXD4 FOXF2 FOXH1 FOXJ1 FOXJ2 FOXJ3 FOXK1 FOXK2 FOXL2 FOXM1 FOXN1 FOXN2 FOXN3 FOXN4 FOXO1 FOXO3 FOXO4 FOXO6 FOXP1 FOXP2 FOXP3 FOXP4 FOXR1 FPGS FRAT2 FRG1 FUBP1 FUS FXN FXR2 FZR1 G3BP1 G3BP2 GABRB3 GAGE5 GAK GAMT GANAB GAP43 GAPDH GAPVD1 GAR1 GAS2L1 GATA1 GATA2 GATA3 GATA4 GATA5 GATA6 GATAD2B GBE1 GCSH GDAP1 GDAP1L1 GEN1 GET4 GFPT2 GIGYF1 GIGYF2 GINS3 GLDC GLG1 GLI1 GLI2 GMDS GMIP GMNN GMPS GNE GNL1 GNL3 GNL3L GNMT GPA33 GPATCH1 GPATCH4 GPATCH8 GPKOW GPR52 GPS1 GREM1 GRHL2 GRPEL1 GRWD1 GSPT1 GSS GSTZ1 GTF2A1 GTF2A2 GTF2B GTF3C3 H1-1 H2AC1 H2AC16 H2AX H2BC1 H2BC3 H3-3A H3-4 H3C1 H3C10 H3C11 H3C2 H3C3 H3C4 H3C6 H3C7 H3C8 H4C1 H4C11 H4C12 H4C13 H4C14 H4C15 H4C16 H4C2 H4C3 H4C4 H4C5 H4C6 H4C8 H4C9 HAAO HABP4 HAGH HAGHL HAT1 HCLS1 HDAC1 HDAC2 HDAC3 HDAC4 HDAC7 HDAC8 HDAC9 HDGF HDGFL2 HDGFL3 HELB HELZ HEXIM1 HEXIM2 HGD HHAT HHATL HIC1 HIF1A HINT2 HIP1 HIP1R HK1 HLCS HLTF HMBOX1 HMG20A HMG20B HMGA1 HMGA2 HMGB1 HMGB2 HMGB3 HMGN1 HMGN2 HMGN3 HMGN4 HMGN5 HMMR HMOX1 HNF4A HNMT HNRNPA0 HNRNPA1 HNRNPA2B1 HNRNPC HNRNPCL1 HNRNPD HNRNPK HNRNPM HNRNPU HOXA3 HOXA7 HP1BP3 HRG HSD17B10 HSP90AA1 HSP90AB1 HSP90B1 HSPA1A HSPA4 HSPA4L HSPA6 HSPH1 HUS1 HYOU1 IDH1 IDH3A IDO1 IFITM1 IFRD2 IGF2BP1 IGF2BP2 IGF2BP3 IKZF1 IL1RN ILF2 ILF3 ILKAP INCENP INO80 INO80B INO80C INO80E IP6K3 IPO13 IPO5 IPO8 IQCH IQSEC3 IRAK1 IRF1 IRS4 ISCA1 ISCA2 ISG15 ISG20 ISYNA1 ITGAX IVD IVL IWS1 JAK2 JAZF1 JSRP1 JUN JUNB JUND KARS1 KASH5 KAT2A KAT2B KCNS3 KCTD15 KCTD16 KCTD17 KDM1A KDM4A KDM4B KDM4C KDM6A KDM6B KEAP1 KHDRBS1 KHSRP KIAA1191 KIF13B KIF4A KIFBP KLF1 KLF12 KLF15 KLF17 KLF2 KLF3 KLF4 KLF5 KLF6 KLF7 KLF8 KLF9 KLHDC4 KMT2A KMT2B KMT2C KMT2D KMT5B KMT5C KPNA2 KPNB1 KRT10 KSR2 LAGE3 LANCL2 LARP7 LASP1 LCK LCP2 LDHA LDHB LEMD2 LEMD3 LEO1 LGALS1 LGALS7 LGALSL LGMN LIG1 LIG3 LIG4 LMNB1 LONP1 LPIN1 LPIN2 LPIN3 LRATD1 LRATD2 LRCH1 LRCH2 LRCH3 LRIF1 LRR1 LRRC18 LRRC25 LRRC40 LRRC41 LRRC59 LRRC63 LRRIQ4 LRRK1 LRRN1 LRSAM1 LRWD1 LSG1 LSM11 LSM7 LSM8 LTA4H LYAR LYPLA1 MACF1 MACROD2 MACROH2A1 MACROH2A2 MAD1L1 MADD MAGEA4 MAGOHB MAJIN MALT1 MAP2K3 MAP2K7 MAP3K1 MAP3K2 MAP3K3 MAP3K4 MAP3K5 MAP4 MAP4K2 MAP4K3 MAP7 MAPK1 MAPK12 MAPK14 MAPK15 MAPK3 MAPK8 MAPKAPK5 MARCKS MARF1 MARK3 MAST1 MASTL MAT2B MAX MAZ MBD2 MBD3 MCCC2 MCM2 MCM3 MCM3AP MCM4 MCM5 MCM6 MCM7 MCPH1 MCRS1 MDC1 MDH1 MDN1 MECOM MECP2 MED12 MED12L MED13 MED13L MED14 MED18 MED31 MEI1 MEN1 MET MICA MIS18BP1 MITF MKI67 MLH1 MLH3 MLX MMS19 MORC3 MORC4 MOV10 MOV10L1 MPG MPHOSPH6 MPND MPZL1 MRE11 MRM2 MRPL34 MRPL49 MRPS11 MRTO4 MSH2 MSH3 MSH4 MSH5 MSH6 MSN MT1X MT3 MTA1 MTF2 MTREX MUS81 MUTYH MVK MXD1 MXI1 MYB MYC MYCN MYEF2 MYF5 MYF6 MYH10 MYH9 MYO10 MYO1C MYOCD MYOG MYOM2 MZF1 NAA10 NAA11 NAA15 NAA20 NAA30 NAA35 NABP1 NABP2 NACA NADK NAF1 NAGS NAIF1 NAMPT NANS NAP1L1 NASP NAT10 NAT16 NBN NCAPD3 NCAPG NCBP1 NCBP2 NCBP2L NCDN NDC80 NDOR1 NEFL NEK2 NEK4 NEK6 NEK7 NEK8 NELFB NEXMIF NFAT5 NFATC1 NFATC2 NFE2L3 NFKB1 NFKB2 NFRKB NFX1 NHEJ1 NHP2 NIPBL NIPSNAP1 NLGN4X NLRP2 NME4 NOC4L NOL12 NOL3 NONO NOP10 NOP9 NOS3 NOSIP NPM1 NR1H3 NR2C1 NR2C2 NR2F1 NR2F2 NR2F6 NR5A1 NRIP1 NSFL1C NSMCE1 NSMCE2 NSMCE3 NSMCE4A NSUN2 NT5DC2 NTRK1 NUCLEOLIN NUDC NUDCD2 NUDT14 NUDT18 NUDT21 NUFIP1 NUMA1 NUP107 NUP98 NVL NXNL1 OCM2 OGFR OGG1 OLA1 OPA1 OPHN1 OR2H1 ORC1 ORC2 ORC3 ORC4 ORC5 ORC6 OSBPL11 OSBPL9 OSGEP OSGEPL1 OTUB1 OXCT1 PA2G4 PABIR1 PABPC1 PABPC1L2A PABPC1L2B PABPC4 PACSIN1 PACSIN2 PACSIN3 PAF1 PAFAH1B1 PAFAH1B3 PAGE2 PAGE5 PAICS PAK4 PAK5 PALB2 PALM PAPSS1 PARK7 PARL PARM1 PARP1 PARP2 PARP3 PARP4 PASK PAX5 PAX8 PAXBP1 PAXIP1 PBRM1 PC PCBP1 PCK1 PCMT1 PCNA PCNP PCNT PCP4 PCSK9 PDAP1 PDCD2 PDCD4 PDCD6 PDE1B PDGFRA PDK1 PDK2 PDK3 PDK4 PDLIM2 PDS5A PDS5B PDXK PEA15 PEBP1 PEPD PES1 PEX5 PFDN1 PFKL PFKP PGD PGLS PGM1 PGM2 PGRMC1 PGS1 PHAX PHF1 PHF20L1 PHGDH PHLPP1 PHLPP2 PHPT1 PHYHD1 PHYKPL PI4K2B PIAS1 PIAS2 PIAS3 PIAS4 PIF1 PIGK PIGN PIK3C2A PIK3C2B PIK3C2G PIK3C3 PIK3CA PIK3CB PIK3CD PIK3CG PIK3R4 PIM2 PIN1 PINX1 PIPOX PIR PITRM1 PITX1 PKIB PKLR PKM PKMYT1 PLAT PLCB1 PLCB2 PLCB3 PLCB4 PLCD1 PLCD3 PLCD4 PLCE1 PLCG1 PLCG2 PLCH1 PLCH2 PLCL1 PLCL2 PLCZ1 PLK1 PLOD1 PLOD2 PML PMS1 PMS2 PNCK PNKD PNKP PNMT PNPO POC1A POC1B POLA1 POLA2 POLD1 POLD2 POLD3 POLD4 POLDIP3 POLE POLE2 POLE3 POLE4 POLH POLL POLM POLR1A POLR1B POLR1C POLR1E POLR2B POLR2D POLR2E POLR2G POLR2I POMT1 POMT2 POR POT1 POU5F1 PPARG PPM1D PPM1E PPM1F PPM1G PPM1K PPM1N PPME1 PPP1CA PPP1CB PPP1CC PPP1R10 PPP1R17 PPP1R1B PPP1R2 PPP1R7 PPP2CA PPP2CB PPP2R1A PPP2R1B PPP6C PPP6R3 PRDM16 PRDX1 PRDX3 PRDX4 PRDX6 PRIM1 PRIM2 PRKAR2A PRKAR2B PRKCB PRKCQ PRKCSH PRKD1 PRKD2 PRKD3 PRKDC PRMT1 PRMT2 PRMT3 PRMT5 PRMT6 PRMT7 PROSER2 PRP4K PRPF19 PRPF31 PRPF38A PRPF4 PRPS1 PRPS1L1 PRPS2 PRPSAP1 PRPSAP2 PRX PSAT1 PSKH1 PSKH2 PSMA1 PSMA2 PSMA7 PSMA8 PSMB11 PSMB5 PSMB6 PSMB8 PSMC3 PSMC4 PSMD10 PSMD11 PSMD12 PSMD13 PSMD5 PSMD6 PSMD8 PSME3 PSPH PTGES3 PTGES3L-AARSD1 PTMA PTMS PTPN23 PTPN5 PTPRG PURA PUS7 PYCR3 PYM1 RAB10 RAB1B RAB29 RAB32 RAB35 RAB38 RAB5C RAB6A RAB7A RAB7B RAB9A RAB9B RABGEF1 RABIF RABL2A RABL2B RAC1 RACGAP1 RACK1 RAD1 RAD17 RAD18 RAD21 RAD21L1 RAD23B RAD50 RAD51 RAD51AP1 RAD51B RAD51C RAD51D RAD52 RAD54B RAD54L RAD9A RALGAPA1 RAP1A RAP1GDS1 RAPGEF3 RARRES2 RASGEF1C RAVER1 RB1 RB1CC1 RBBP4 RBBP5 RBBP7 RBBP8 RBBP9 RBFA RBKS RBL1 RBL2 RBM14 RBM15B RBM33 RBM8A RBMY1A1 RBX1 RCC1 RCC2 RCOR1 RECQL RECQL4 RECQL5 REEP5 REL RELA RELB REM2 REPIN1 REST REV1 REV3L RFC1 RFC2 RFC3 RFC4 RFC5 RFPL3 RGMA RGS14 RGS3 RHBDL1 RHBDL2 RHBDL3 RHPN1 RHPN2 RIC8A RIDA RIF1 RING1 RINT1 RMI1 RMI2 RNASEH2A RNF10 RNF113A RNF2 RNF20 RNF222 RNF4 RNF40 RNF7 RNF8 ROCK1 ROCK2 RPA1 RPA2 RPA3 RPAIN RPAP1 RPAP3 RPL10 RPL10A RPL12 RPL13 RPL17 RPL19 RPL21 RPL23 RPL23A RPL26 RPL26L1 RPL27 RPL27A RPL31 RPL34 RPL36 RPLP1 RPLP2 RPN1 RPN2 RPP25 RPRD1A RPRD1B RPS10 RPS10-NUDT3 RPS11 RPS14 RPS15A RPS16 RPS17 RPS18 RPS19 RPS2 RPS20 RPS21 RPS23 RPS27 RPS27A RPS27L RPS28 RPS4X RPS4Y1 RPS4Y2 RPS6 RPS6KA4 RPS6KA5 RPS6KB2 RPS7 RPS8 RPSA RRAGA RRAGB RRAGC RRAGD RRAS2 RRM1 RRP8 RSBN1L RTCB RTEL1 RTF1 RTL6 RTN3 RTN4 RUNX2 RUVBL1 RUVBL2 RYK RYR2 S100A7 S100A8 S100P SAE1 SAP30 SAP30BP SAP30L SARNP SART3 SBDS SCGB1C1 SCLY SCRN2 SCYL1 SDF2L1 SDHA SEC16A SEC24B SEC61A1 SEC61A2 SEC63 SEM1 SENP1 SENP2 SENP3 SENP5 SENP6 SENP7 SEPHS2 SERBP1 SERPINB12 SERPINH1 SET SETD1A SETD1B SETDB1 SETSIP SETX SF1 SF3B4 SFPQ SFR1 SGO1 SH3BP1 SH3GL2 SH3YL1 SHFL SHMT1 SHQ1 SIGMAR1 SIMC1 SIN3A SIN3B SIRPD SIRT1 SIRT2 SIRT3 SIRT4 SIRT5 SIRT6 SKIC8 SKP1 SLC25A19 SLC25A33 SLC25A36 SLC25A5 SLC25A6 SLC39A10 SLC3A2 SLC6A12 SLC7A10 SLC7A11 SLC7A13 SLC7A5 SLC7A6 SLC7A7 SLC7A8 SLC7A9 SLF1 SLTM SLX1A SLX4 SLX4IP SMAD3 SMARCA1 SMARCA2 SMARCA4 SMARCA5 SMARCAL1 SMARCC1 SMARCC2 SMARCE1 SMC1A SMC3 SMC5 SMC6 SMCHD1 SMG1 SMG5 SMG6 SMG7 SMU1 SNAI1 SNCG SND1 SNF8 SNRNP40 SNRNP70 SNRPA1 SNRPB SNRPD1 SNRPD3 SNRPE SNW1 SNX22 SOAT1 SOCS1 SOD2 SORL1 SOX5 SP1 SP100 SP110 SP140 SP140L SP3 SPA17 SPHK2 SPO11 SRC SRM SRP14 SRRM2 SRSF11 SRSF6 SRSF9 SSB SSRP1 ST6GAL1 STAG1 STAG2 STAT3 STAT5A STING1 STIP1 STK16 STK26 STN1 STOML2 STRADA STUB1 STX10 STX6 STX8 SUDS3 SULT1B1 SULT1C2 SULT4A1 SUMO1 SUMO2 SUMO3 SUN1 SUN2 SUPT16H SUPT5H SUV39H1 SUV39H2 SUZ12 SWI5 SYAP1 SYDE1 SYDE2 SYK SYNCRIP SYNE1 SYNE2 TADA1 TAF15 TAF2 TAF9 TAGLN TAGLN2 TAL1 TALDO1 TARDBP TBC1D10A TBC1D15 TBCA TBCD TBL1X TBPL1 TBX1 TBX15 TBX2 TCEA1 TCEAL7 TCF7 TCF7L2 TCHHL1 TCOF1 TCP1 TDP1 TDRD1 TDRD10 TDRD12 TDRD3 TDRD5 TDRD6 TDRD7 TDRD9 TDRKH TEAD1 TEAD2 TEAD3 TEAD4 TELO2 TEN1 TENM3 TEP1 TERB1 TERB2 TERF1 TERF2 TERF2IP TERT TEX13A TEX13B TEX2 TF TFAM TFAP2A TFAP2B TFAP2C TFAP4 TFE3 TFEB TFEC TFIP11 TFPT TFRC TGFBRAP1 THEMIS2 THG1L THOC1 THOC2 THOC3 THOC5 THOC6 THOC7 THRAP3 TINF2 TKT TLN1 TLN2 TMED10 TMEM109 TMEM201 TMPRSS13 TMSB10 TMSB4Y TMX1 TNFRSF6B TNIK TNIP1 TNIP2 TNIP3 TNKS TNKS2 TNNC1 TNNC2 TNPO2 TNPO3 TOMM34 TOP1 TOP2A TOP2B TOP3A TOP3B TOPBP1 TOR1AIP1 TOX4 TP53 TP53BP1 TP53RK TP73 TPI1 TPR TPRKB TPT1 TRAP1 TRAPPC2 TRAPPC2B TRAPPC4 TREX1 TREX2 TRIM15 TRIM16 TRIM22 TRIM23 TRIM28 TRIM47 TRIM7 TRIP10 TRIP13 TRMT1 TRMT5 TRPC5 TRPS1 TSEN54 TSG101 TSPY1 TSPY10 TSPY2 TSPY4 TSPY8 TSPYL1 TSPYL2 TSPYL4 TSPYL5 TSPYL6 TSR1 TSSC4 TTBK1 TTBK2 TTI1 TTI2 TUBB TUBB1 TUBB2A TUBB2B TUBB3 TUBB4A TUBB4B TUBB6 TUBB8 TUBE1 TWF2 TXNDC17 TXNIP U2AF1L4 UAP1 UAP1L1 UBA1 UBE2A UBE2B UBE2D3 UBE2I UBE2M UBE2R2 UBR5 UBTF UBTFL1 UBXN1 UBXN2B UCHL1 UEVLD UFSP2 UGDH UGP2 UIMC1 UPF1 UPF2 UPF3A UPF3B UROS USF1 USF2 USP15 USP18 USP2 USP20 USP21 USP22 USP33 USP39 USP50 USP7 USP8 USP9X UTRN UTY VAMP1 VAMP2 VAMP3 VAMP4 VAMP5 VAMP8 VCP VDR VGLL4 VIRMA VPS18 VPS25 VPS28 VPS36 VPS39 VPS54 VRK1 VRK2 VRK3 WARS1 WDHD1 WDR31 WDR38 WDR4 WDR5 WDR5B WDR82 WEE1 WFS1 WHR1 WIPI2 WRAP53 WRN WRNIP1 WT1 XAGE2 XBP1 XPO1 XRCC1 XRCC2 XRCC3 XRCC4 XRCC5 XRCC6 XRN1 XRN2 YBX1 YBX3 YES1 YRDC YTHDF1 YTHDF2 YTHDF3 YWHAB YWHAE YWHAG YWHAQ YWHAZ YY1 YY2 ZBTB16 ZBTB44 ZBTB48 ZBTB9 ZC3H13 ZC3H18 ZC3HAV1L ZCCHC7 ZEB2 ZFP36L1 ZFP42 ZGPAT ZGRF1 ZKSCAN4 ZMIZ1 ZMIZ2 ZMYM2 ZMYND11 ZNF140 ZNF148 ZNF208 ZNF281 ZNF32 ZNF414 ZNF451 ZNF497 ZNF703 ZNF790 ZNF827 ZNF837 ZNHIT3 ZNHIT6 ZSCAN4 ZSWIM7

Column: 40001_2026_3900_MOESM3_ESM.csv--Ensembl_ID
Genes (2043): AAR2 AARS1 AARS2 AARSD1 AASDHPPT AASS ABCB6 ABCB7 ABCC1 ABCC10 ABCC11 ABCC12 ABCC2 ABCC3 ABCC4 ABCC5 ABCC6 ABCC8 ABCC9 ABCD1 ABCF1 ABRAXAS1 ACAD10 ACAT2 ACD ACLY ACOT7 ACP1 ACTB ACTN1 ACTR2 ACTR3 ACTR3B ACTR3C ACTR5 ACTR8 ACY1 ACYP2 ADA ADA2 ADISSP ADK ADPRH ADSS1 ADSS2 AFAP1L2 AHCY AHCYL1 AHCYL2 AHNAK AHR AHSA1 AIFM1 AIMP2 AIPL1 AK1 AKAP8 AKIRIN1 AKR1A1 AKR1B10 AKR7A3 AKT1 ALDH1A1 ALDH2 ALDH3A1 ALDOA ALPL ALYREF AMPD1 AMPD2 AMPD3 AMPH ANAPC1 ANAPC4 ANAPC7 ANGPT4 ANKLE1 ANKMY2 ANOS1 ANP32B ANP32E ANXA1 ANXA2 ANXA4 ANXA5 ANXA8L1 AP2A2 APAF1 APEH APEX1 API5 APLF APOBEC3F APPL1 APPL2 AR ARF1 ARF3 ARF4 ARF5 ARF6 ARHGAP10 ARHGAP12 ARHGAP15 ARHGAP20 ARHGAP21 ARHGAP23 ARHGAP26 ARHGAP27 ARHGAP35 ARHGAP42 ARHGAP45 ARHGAP9 ARHGDIA ARHGEF18 ARHGEF28 ARID1A ARID3A ARID3B ARID4A ARID4B ARL11 ARL14 ARL4A ARL4C ARL4D ARL5B ARMC6 ARPC2 ARPC5 ARPC5L ARPP21 ARRB1 ARRDC1 ARRDC2 ARRDC3 ARRDC4 ARRDC5 ARV1 ASF1A ASF1B ASH2L ASNS ASPG ASS1 ATAD2 ATAD2B ATAD5 ATF1 ATF2 ATF6 ATF7 ATG16L1 ATG16L2 ATM ATN1 ATP1A1 ATP2A2 ATP2B1 ATP2B3 ATP5F1A ATP5F1B ATP5PB ATP5PO ATP6V1A ATR ATRIP ATRX ATXN2L AURKA AURKB AVPR1B AZGP1 BABAM1 BACC1 BAG3 BAIAP2L1 BANP BARD1 BASP1 BAZ2A BCAP31 BCCIP BCKDK BCL11A BCL7B BDKRB2 BET1 BET1L BHLHE40 BIN2 BLM BMP2K BMP7 BNIP1 BOD1L1 BRCA1 BRCA2 BRD2 BRIP1 BRMS1 BRMS1L BRSK2 BUB3 BUD23 BZW1 C12orf43 C19orf53 C1D C1QBP C1orf174 C1orf35 C9orf78 CABP1 CABP2 CABP4 CACNA1B CACYBP CALD1 CALM1 CALM2 CALM3 CALML3 CALML4 CALML5 CALML6 CAMK1 CAMK1D CAMK1G CAMK2A CAMK2G CAMKV CAND1 CAPRIN1 CARM1 CARS1 CASK CASP7 CBFB CBX1 CBX3 CBX5 CCAR2 CCDC137 CCDC32 CCDC43 CCDC9 CCM2 CCNA2 CCNB1 CCNC CCNE1 CCNE2 CCNL1 CCNL2 CCNQ CCNT1 CCNT2 CCT2 CCT3 CCT4 CCT5 CCT6A CCT7 CCT8 CD7 CDC16 CDC20 CDC20B CDC23 CDC25A CDC25B CDC27 CDC37 CDC45 CDC73 CDCA8 CDK1 CDK10 CDK11A CDK11B CDK12 CDK13 CDK14 CDK15 CDK16 CDK17 CDK18 CDK19 CDK2 CDK20 CDK5 CDK8 CDK9 CDKL2 CDKN1A CDKN2B CEBPA CEBPB CENPF CENPO CEP131 CEP164 CEP85 CERK CERS1 CFAP58 CFL1 CFTR CGGBP1 CHAF1B CHAMP1 CHD5 CHD7 CHD8 CHEK1 CHEK2 CHFR CHMP2B CHMP4A CHMP4B CHMP4C CHMP7 CHN1 CHN2 CHTF18 CHTF8 CIRBP CKAP4 CKB CLASRP CLIC1 CLIC3 CLK3 CLPB CLSPN CMPK1 CMTR1 CNOT12 CNOT2 CNOT4 CNPPD1 CNST COCH COG3 COP1 COQ8B CORO1B COTL1 CPNE2 CPNE3 CPPED1 CPSF4 CPSF6 CREB5 CREBBP CRK CRYBB1 CRYGS CRYM CSE1L CSNK1A1 CSNK1A1L CSNK1D CSNK1E CSNK1G1 CSNK1G2 CSNK1G3 CSNK2A1 CSNK2A2 CSNK2B CSRP1 CSTF2 CSTF2T CSTF3 CTAG1A CTAG1B CTAG2 CTBP1 CTC1 CTCF CTCFL CTDP1 CTNNA1 CTNNB1 CTSC CTTN CYFIP1 CYLC2 CYP2E1 DAP3 DARS1 DARS2 DAW1 DAXX DBF4B DBN1 DBNDD1 DBNL DCK DCLRE1A DCLRE1B DCLRE1C DCTN2 DCX DDB1 DDX1 DDX17 DDX19B DDX21 DDX23 DDX24 DDX39A DDX39B DDX3X DDX3Y DDX46 DDX5 DDX50 DEK DHDDS DHFR DHFR2 DHX15 DHX16 DHX32 DHX33 DHX34 DHX35 DHX37 DHX38 DHX40 DHX8 DHX9 DIP2C DKC1 DLAT DLG2 DLG4 DLST DMAP1 DMC1 DMD DMPK DNA2 DNAJA1 DNAJA2 DNAJA4 DNAJB1 DNAJB11 DNAJC11 DNAJC3 DNAJC6 DNAJC8 DNAJC9 DNMT1 DNMT3A DNMT3B DNPH1 DNTT DOC2B DOCK2 DOK2 DOLPP1 DOT1L DPP3 DPY30 DPYSL3 DQX1 DRC4 DSCC1 DSG2 DST DTYMK DUSP10 DUSP11 DUSP22 DUT DYDC1 DYDC2 E2F1 E2F2 E2F3 E2F4 E2F5 E2F6 ECT2 EDC3 EDF1 EDN2 EEF1D EEFSEC EFCAB3 EFCAB7 EFCAB9 EFTUD2 EGR1 EHMT1 EID3 EIF2AK4 EIF2B3 EIF3G EIF3J EIF4A1 EIF4A2 EIF4A3 EIF4B EIF4H EIF5 EIF5A EIF5A2 EIF5B ELAVL1 ELOVL1 ELOVL2 ELOVL3 ELOVL4 ELOVL5 ELOVL6 ELOVL7 ELP1 EMD EME1 ENAH ENO2 ENSA EP300 EPAS1 EPB41L1 EPHA4 EPHA6 EPHX2 EPS8L1 ERCC1 ERCC2 ERCC3 ERCC4 ERCC5 ERH ERMP1 ESR1 ESR2 ESRRA ETAA1 ETFA ETHE1 ETS1 ETS2 ETV1 ETV4 EVL EWSR1 EXO1 EXOSC6 EZH1 EZH2 FAAP100 FAAP24 FABP2 FAM131B FAM50A FANCA FANCB FANCC FANCD2 FANCE FANCF FANCG FANCI FANCL FANCM FARSA FBH1 FBL FBP1 FBXO21 FBXO22 FEN1 FERMT3 FES FGFR3 FGFR4 FH FHL1 FKBP3 FKBP5 FKBP6 FKBP8 FLCN FLI1 FOS FOSB FOSL1 FOSL2 FOXD2 FOXD4 FOXF2 FOXH1 FOXJ1 FOXJ2 FOXJ3 FOXK1 FOXK2 FOXL2 FOXM1 FOXN1 FOXN2 FOXN3 FOXN4 FOXO1 FOXO3 FOXO4 FOXP1 FOXP2 FOXP3 FOXP4 FPGS FRAT2 FRG1 FUBP1 FUS FXN FXR2 FZR1 G3BP1 G3BP2 GABRB3 GAGE12F GAK GAMT GANAB GAP43 GAPDH GAPVD1 GAR1 GARS1 GAS2L1 GATA1 GATA2 GATA3 GATA4 GATA5 GATA6 GATAD2B GBE1 GCSH GDAP1 GDAP1L1 GEN1 GET4 GFPT2 GIGYF1 GIGYF2 GINS3 GLDC GLG1 GLI1 GLI2 GMDS GMIP GMNN GMPS GNE GNL1 GNL3 GNL3L GNMT GPA33 GPATCH1 GPATCH4 GPATCH8 GPKOW GPR52 GPS1 GRHL2 GRPEL1 GRWD1 GSPT1 GSS GSTZ1 GTF2A1 GTF2A2 GTF2B GTF3C3 H1-1 H2AC1 H2AC16 H2AX H2BC1 H2BC3 H3-3A H3-4 H3C1 H3C10 H3C11 H3C12 H3C4 H3C6 H3C7 H3C8 H4C1 H4C11 H4C12 H4C13 H4C14 H4C15 H4C16 H4C2 H4C3 H4C4 H4C5 H4C6 H4C8 H4C9 HAAO HABP4 HAGH HAGHL HAT1 HCLS1 HDAC1 HDAC2 HDAC3 HDAC4 HDAC7 HDAC8 HDAC9 HDGF HDGFL2 HDGFL3 HELB HELZ HEXIM1 HEXIM2 HGD HHAT HHATL HIC1 HIF1A HINT2 HIP1 HIP1R HK1 HLCS HLTF HMBOX1 HMG20A HMG20B HMGA1 HMGA2 HMGB1 HMGB2 HMGB3 HMGN1 HMGN2 HMGN3 HMGN4 HMGN5 HMMR HMOX1 HNF4A HNMT HNRNPA0 HNRNPA1 HNRNPA2B1 HNRNPC HNRNPCL1 HNRNPD HNRNPK HNRNPM HNRNPU HOXA3 HOXA7 HP1BP3 HRG HSD17B10 HSP90AA1 HSP90AB1 HSP90B1 HSPA1A HSPA4 HSPA4L HSPA6 HSPH1 HUS1 HYOU1 IDH1 IDH3A IDO1 IFITM1 IFRD2 IGF2BP1 IGF2BP2 IGF2BP3 IKZF1 IL1RN ILF2 ILF3 ILKAP INCENP INO80 INO80B INO80C INO80E IP6K3 IPO13 IPO5 IPO8 IQCH IQSEC3 IRAK1 IRF1 IRS4 ISCA1 ISCA2 ISG15 ISG20 ISYNA1 ITGAX IVD IVL IWS1 JAK2 JAZF1 JSRP1 JUN JUNB JUND KARS1 KASH5 KAT2A KAT2B KCNS3 KCTD16 KCTD17 KDM1A KDM4A KDM4B KDM6A KDM6B KEAP1 KHDRBS1 KHSRP KIAA1191 KIF13B KIF4A KIFBP KLF1 KLF12 KLF15 KLF17 KLF2 KLF3 KLF4 KLF5 KLF6 KLF7 KLF8 KLF9 KLHDC4 KMT2A KMT2B KMT2C KMT2D KMT5B KMT5C KPNA2 KPNB1 KRT10 KSR2 LAGE3 LANCL2 LARP7 LASP1 LCK LCP2 LDHA LDHB LEMD2 LEMD3 LEO1 LGALS1 LGALS7 LGALSL LGMN LIG1 LIG3 LIG4 LMNB1 LONP1 LPIN1 LPIN2 LPIN3 LRATD1 LRATD2 LRCH1 LRCH2 LRCH3 LRIF1 LRR1 LRRC18 LRRC25 LRRC40 LRRC41 LRRC59 LRRC63 LRRIQ4 LRRK1 LRRN1 LRSAM1 LRWD1 LSG1 LSM11 LSM7 LSM8 LTA4H LYAR LYPLA1 MACF1 MACROD2 MACROH2A1 MACROH2A2 MAD1L1 MADD MAGEA4 MAGOHB MAJIN MALT1 MAP2K3 MAP2K7 MAP3K1 MAP3K2 MAP3K3 MAP3K4 MAP3K5 MAP4 MAP4K2 MAP4K3 MAP7 MAPK1 MAPK12 MAPK14 MAPK15 MAPK3 MAPK8 MAPKAPK5 MARCKS MARF1 MARK3 MAST1 MASTL MAT2B MAX MAZ MBD2 MBD3 MCCC2 MCM2 MCM3 MCM3AP MCM4 MCM5 MCM6 MCM7 MCPH1 MCRS1 MDC1 MDH1 MDN1 MECOM MECP2 MED12 MED12L MED13 MED13L MED14 MED18 MED31 MEI1 MEN1 MET MICA MIS18BP1 MITF MKI67 MLH1 MLH3 MLX MMS19 MORC3 MORC4 MOV10 MOV10L1 MPG MPHOSPH6 MPND MPZL1 MRE11 MRM2 MRPL34 MRPL49 MRPS11 MRTO4 MSH2 MSH3 MSH4 MSH5 MSH6 MSN MT1X MT3 MTA1 MTF2 MTREX MUS81 MUTYH MVK MXD1 MXI1 MYB MYC MYCN MYEF2 MYF5 MYF6 MYH10 MYH9 MYO10 MYO1C MYOCD MYOG MYOM2 MZF1 NAA10 NAA11 NAA15 NAA20 NAA30 NAA35 NABP1 NABP2 NACA NADK NAF1 NAGS NAIF1 NAMPT NANS NAP1L1 NASP NAT10 NAT16 NBN NCAPD3 NCAPG NCBP1 NCBP2 NCBP2L NCDN NDC80 NDOR1 NEFL NEK2 NEK4 NEK6 NEK7 NEK8 NELFB NEXMIF NFAT5 NFATC1 NFATC2 NFE2L3 NFKB1 NFKB2 NFRKB NFX1 NHEJ1 NHP2 NIPBL NIPSNAP1 NLGN4X NME4 NOC4L NOL12 NOL3 NONO NOP10 NOP9 NOS3 NOSIP NPM1 NR1H3 NR2C1 NR2C2 NR2F1 NR2F2 NR2F6 NR5A1 NRIP1 NSFL1C NSMCE1 NSMCE2 NSMCE3 NSMCE4A NSUN2 NT5DC2 NTRK1 NUCLEOLIN NUDC NUDCD2 NUDT14 NUDT18 NUDT21 NUFIP1 NUMA1 NUP107 NUP98 NVL NXNL1 OCM2 OGFR OGG1 OLA1 OPA1 OPHN1 OR2H1 ORC1 ORC2 ORC3 ORC4 ORC5 ORC6 OSBPL11 OSBPL9 OSGEP OSGEPL1 OTUB1 OXCT1 PA2G4 PABIR1 PABPC1 PABPC1L2A PABPC1L2B PABPC4 PACSIN1 PACSIN2 PACSIN3 PAF1 PAFAH1B1 PAFAH1B3 PAGE2 PAGE5 PAICS PAK4 PAK5 PALB2 PALM PAPSS1 PARK7 PARL PARM1 PARP1 PARP2 PARP3 PARP4 PASK PAX5 PAX8 PAXBP1 PAXIP1 PBRM1 PC PCBP1 PCK1 PCMT1 PCNA PCNP PCNT PCP4 PCSK9 PDAP1 PDCD2 PDCD4 PDCD6 PDE1B PDGFRA PDK1 PDK2 PDK3 PDK4 PDLIM2 PDS5A PDS5B PDXK PEA15 PEBP1 PEPD PES1 PEX5 PFDN1 PFKL PFKP PGD PGLS PGM1 PGM2 PGRMC1 PGS1 PHAX PHF1 PHF20L1 PHGDH PHLPP1 PHLPP2 PHPT1 PHYHD1 PHYKPL PIAS1 PIAS2 PIAS3 PIAS4 PIF1 PIGK PIGN PIK3C2A PIK3C2B PIK3C2G PIK3C3 PIK3CA PIK3CB PIK3CD PIK3CG PIK3R4 PIM2 PIN1 PINX1 PIPOX PIR PITRM1 PITX1 PKIB PKLR PKM PKMYT1 PLAT PLCB1 PLCB2 PLCB3 PLCB4 PLCD1 PLCD3 PLCD4 PLCE1 PLCG1 PLCG2 PLCH1 PLCH2 PLCL1 PLCL2 PLCZ1 PLK1 PLOD1 PLOD2 PML PMS1 PMS2 PNCK PNKD PNKP PNMT PNPO POC1A POC1B POLA1 POLA2 POLD1 POLD2 POLD3 POLD4 POLDIP3 POLE POLE2 POLE3 POLE4 POLH POLL POLM POLR1A POLR1B POLR1C POLR1E POLR2B POLR2D POLR2E POLR2G POLR2I POMT1 POMT2 POR POT1 PPARG PPM1D PPM1E PPM1F PPM1G PPM1K PPM1N PPME1 PPP1CA PPP1CB PPP1CC PPP1R10 PPP1R17 PPP1R1B PPP1R2 PPP1R7 PPP2CA PPP2CB PPP2R1A PPP2R1B PPP6C PPP6R3 PRDM16 PRDX1 PRDX3 PRDX4 PRDX6 PRIM1 PRIM2 PRKAR2A PRKAR2B PRKCB PRKCQ PRKCSH PRKD1 PRKD2 PRKD3 PRKDC PRMT1 PRMT2 PRMT3 PRMT5 PRMT6 PRMT7 PROSER2 PRP4K PRPF19 PRPF31 PRPF38A PRPF4 PRPS1 PRPS1L1 PRPS2 PRPSAP1 PRPSAP2 PRX PSAT1 PSKH1 PSKH2 PSMA1 PSMA2 PSMA7 PSMA8 PSMB11 PSMB5 PSMB6 PSMB8 PSMC3 PSMC4 PSMD10 PSMD11 PSMD12 PSMD13 PSMD5 PSMD6 PSMD8 PSME3 PSPH PTGES3 PTGES3L-AARSD1 PTMA PTMS PTPN23 PTPN5 PTPRG PURA PUS7 PYCR3 PYM1 RAB10 RAB1B RAB29 RAB32 RAB35 RAB38 RAB5C RAB6A RAB7A RAB7B RAB9A RAB9B RABGEF1 RABIF RABL2A RABL2B RAC1 RACGAP1 RACK1 RAD1 RAD17 RAD18 RAD21 RAD21L1 RAD23B RAD50 RAD51 RAD51AP1 RAD51B RAD51C RAD51D RAD52 RAD54B RAD54L RAD9A RALGAPA1 RAP1A RAP1GDS1 RAPGEF3 RARRES2 RASGEF1C RAVER1 RB1 RB1CC1 RBBP4 RBBP5 RBBP7 RBBP8 RBBP9 RBFA RBKS RBL1 RBL2 RBM14 RBM15B RBM33 RBM8A RBMY1A1 RBX1 RCC1 RCC2 RCOR1 RECQL RECQL4 RECQL5 REEP5 REL RELA RELB REM2 REPIN1 REST REV1 REV3L RFC1 RFC2 RFC3 RFC4 RFC5 RFPL3 RGMA RGS14 RGS3 RHBDL1 RHBDL2 RHBDL3 RHPN1 RHPN2 RIC8A RIDA RIF1 RING1 RINT1 RMI1 RMI2 RNASEH2A RNF10 RNF113A RNF2 RNF20 RNF222 RNF4 RNF40 RNF7 RNF8 ROCK1 ROCK2 RPA1 RPA2 RPA3 RPAIN RPAP1 RPAP3 RPL10 RPL10A RPL12 RPL13 RPL17 RPL19 RPL21 RPL23 RPL23A RPL26 RPL26L1 RPL27 RPL27A RPL31 RPL34 RPL36 RPLP1 RPLP2 RPN1 RPN2 RPP25 RPRD1A RPRD1B RPS10 RPS10-NUDT3 RPS11 RPS14 RPS15A RPS16 RPS17 RPS18 RPS19 RPS2 RPS20 RPS21 RPS23 RPS27 RPS27A RPS27L RPS28 RPS4X RPS4Y1 RPS4Y2 RPS6 RPS6KA4 RPS6KA5 RPS6KB2 RPS7 RPS8 RPSA RRAGA RRAGB RRAGC RRAGD RRAS2 RRM1 RRP8 RSBN1L RTCB RTEL1 RTF1 RTL6 RTN3 RTN4 RTRAF RUNX2 RUVBL1 RUVBL2 RYK RYR2 S100A7 S100A8 S100P SAE1 SAP30 SAP30BP SAP30L SARNP SARS1 SART3 SBDS SCGB1C1 SCLY SCRN2 SCYL1 SDF2L1 SDHA SEC16A SEC24B SEC61A1 SEC61A2 SEC63 SEM1 SENP1 SENP2 SENP5 SENP6 SENP7 SEPHS2 SEPTIN2 SERBP1 SERPINB12 SERPINH1 SET SETD1A SETD1B SETDB1 SETSIP SETX SF1 SF3B4 SFPQ SFR1 SGO1 SH3BP1 SH3GL2 SH3YL1 SHFL SHMT1 SHQ1 SIGMAR1 SIMC1 SIN3A SIN3B SIRPD SIRT1 SIRT3 SIRT4 SIRT5 SIRT6 SKIC8 SKP1 SLC25A19 SLC25A33 SLC25A36 SLC25A5 SLC25A6 SLC39A10 SLC3A2 SLC6A12 SLC7A10 SLC7A11 SLC7A13 SLC7A5 SLC7A6 SLC7A7 SLC7A8 SLC7A9 SLF1 SLTM SLX1A SLX4 SLX4IP SMAD3 SMARCA1 SMARCA2 SMARCA4 SMARCA5 SMARCAL1 SMARCC1 SMARCC2 SMARCE1 SMC1A SMC3 SMC5 SMC6 SMCHD1 SMG1 SMG5 SMG6 SMG7 SMU1 SNAI1 SNCG SND1 SNF8 SNRNP40 SNRNP70 SNRPA1 SNRPB SNRPD1 SNRPD3 SNRPE SNW1 SNX22 SOAT1 SOCS1 SORL1 SOX5 SP1 SP100 SP140 SP140L SP3 SPA17 SPHK2 SPO11 SRC SRM SRP14 SRRM2 SRSF11 SRSF6 SRSF9 SSB SSRP1 ST6GAL1 STAG1 STAG2 STAT3 STAT5A STING1 STIP1 STK16 STK26 STN1 STOML2 STRADA STUB1 STX10 STX6 STX8 SUDS3 SULT1B1 SULT1C2 SULT4A1 SUMO1 SUMO2 SUMO3 SUN1 SUN2 SUPT16H SUPT5H SUV39H1 SUV39H2 SUZ12 SWI5 SYAP1 SYDE1 SYDE2 SYK SYNCRIP SYNE1 SYNE2 TADA1 TAF15 TAF2 TAGLN TAGLN2 TAL1 TALDO1 TARDBP TBC1D10A TBC1D15 TBCA TBCD TBL1X TBPL1 TBX1 TBX15 TBX2 TCEA1 TCEAL7 TCF7 TCF7L2 TCHHL1 TCOF1 TCP1 TDP1 TDRD1 TDRD10 TDRD12 TDRD3 TDRD5 TDRD6 TDRD7 TDRD9 TDRKH TEAD1 TEAD2 TEAD3 TEAD4 TELO2 TEN1 TENM3 TEP1 TERB1 TERB2 TERF1 TERF2 TERF2IP TERT TEX13A TEX13B TEX2 TF TFAM TFAP2A TFAP2B TFAP2C TFAP4 TFE3 TFEB TFEC TFIP11 TFPT TFRC TGFBRAP1 THEMIS2 THG1L THOC1 THOC2 THOC3 THOC5 THOC6 THOC7 THRAP3 TINF2 TKT TLN1 TLN2 TMED10 TMEM109 TMEM201 TMPRSS13 TMSB10 TMSB4Y TMX1 TNFRSF6B TNIK TNIP1 TNIP2 TNIP3 TNKS TNKS2 TNNC1 TNNC2 TNPO2 TNPO3 TOMM34 TOP1 TOP2A TOP2B TOP3A TOP3B TOPBP1 TOR1AIP1 TOX4 TP53 TP53BP1 TP53RK TP73 TPI1 TPR TPRKB TPT1 TRAP1 TRAPPC2 TRAPPC2B TREX2 TRIM15 TRIM16 TRIM22 TRIM23 TRIM28 TRIM47 TRIM7 TRIP10 TRIP13 TRMT1 TRMT5 TRPC5 TRPS1 TSEN54 TSG101 TSPY1 TSPY10 TSPY2 TSPY4 TSPY8 TSPYL1 TSPYL2 TSPYL4 TSPYL5 TSPYL6 TSR1 TSSC4 TTBK1 TTBK2 TTI1 TTI2 TUBB TUBB1 TUBB2A TUBB2B TUBB3 TUBB4A TUBB4B TUBB6 TUBB8 TUBE1 TWF2 TXNDC17 TXNIP U2AF1L4 UAP1 UAP1L1 UBA1 UBE2A UBE2B UBE2D3 UBE2I UBE2M UBE2R2 UBR5 UBTF UBTFL1 UBXN1 UBXN2B UCHL1 UEVLD UFSP2 UGDH UGP2 UIMC1 UPF1 UPF2 UPF3A UPF3B UROS USF1 USF2 USP15 USP18 USP2 USP20 USP21 USP22 USP33 USP39 USP50 USP7 USP8 USP9X UTRN UTY VAMP1 VAMP2 VAMP3 VAMP4 VAMP5 VAMP8 VCP VDR VGLL4 VIRMA VPS18 VPS25 VPS28 VPS36 VPS39 VPS54 VRK1 VRK2 VRK3 WARS1 WDHD1 WDR31 WDR38 WDR4 WDR5 WDR5B WDR82 WEE1 WFS1 WHR1 WIPI2 WRAP53 WRN WRNIP1 WT1 XAGE2 XBP1 XPO1 XRCC1 XRCC2 XRCC3 XRCC4 XRCC5 XRCC6 XRN1 XRN2 YBX1 YBX3 YES1 YRDC YTHDF1 YTHDF2 YTHDF3 YWHAB YWHAE YWHAG YWHAQ YWHAZ YY1 YY2 ZBTB16 ZBTB44 ZBTB48 ZBTB9 ZC3H13 ZC3H18 ZC3HAV1L ZCCHC7 ZEB2 ZFP36L1 ZFP42 ZGPAT ZGRF1 ZKSCAN4 ZMIZ1 ZMIZ2 ZMYM2 ZMYND11 ZNF140 ZNF148 ZNF208 ZNF281 ZNF32 ZNF414 ZNF451 ZNF497 ZNF703 ZNF790 ZNF827 ZNF837 ZNHIT3 ZNHIT6 ZSCAN4 ZSWIM7
